Paper: PMC9702651
Gene lists read by software from the paper's tables and supplementary files (Rummagene). Names were converted to human gene symbols, whatever the organism studied; row order is not kept.

Column: 42770_2022_Article_875.nxml--Gene; 42770_2022_Article_875.nxml--Unnamed_0
Caption: drugs with the potential to interact with the proteins encoded by these genes (Table **4**)  Analysis of potential drugs able to interact with the proteins encoded by the identified genesGeneIFI44SLC2A5StreptozocinPSMD2BortezomibIxazomib citrateOprozomibPLEKHG6PPP1R15ACPMGNB3
Genes (7): CPM, GNB3, PSMD2, SLC2A5, PPP1R15A, IFI44, PLEKHG6
